Paper: PMC9460909
Source: Rummagene, which extracts columns of genes from supplementary tables. Genes are given as human symbols even where the study used another organism, and not in the table's order.

Column: nutrients-14-03574.nxml--Gene
Caption: program (1 s at 95 °C, 30 s at 60 °C, 39 cycles). Primers (**Table 2**)  List of primer sequencesACTBCYP1A2CRPGSTA1GSTA4H3F3AHPRT1IGF1LIPGPCK1PTDGSSDHAUBBYWHAZ
Genes (13): ACTB CRP CYP1A2 GSTA1 GSTA4 H3-3A HPRT1 IGF1 LIPG PCK1 SDHA UBB YWHAZ
